Source: Rummagene, which extracts columns of genes from supplementary tables. Genes are given as human symbols even where the study used another organism, and not in the table's order.

Genes (5): JAK1, JAK3, PLCG1, STAT3, STAT5B
Column: ncomms9470.nxml--Gene
Caption: (2/66), STAT3 (2/66) and STAT5B (2/66) altogether present in 11% of cases (Fig. 3; **Table 2**)  Recurrent mutations in JAK–STAT and PLCG1JAK1JAK3STAT3STAT5BPLCG1

Genes (36): ADGRG7, BMP2K, CBLB, CCNY, CENPE, COL15A1, COP1, DHFR, FOXP1, GBP7, GRB2, HAL, IKZF2, INPP4B, IWS1, KCND3, KCNIP2, MDH1, MPP7, MTAP, NBAS, NCOA7, NDFIP1, OR56A4, OXNAD1, RALGDS, RMDN2, RNF17, RNF170, RNF216, RNF220, SPTBN1, TOX, TPR, VRK2, ZMYM2
Column: ncomms9470-s3.xlsx-Supplementary_Data_2-Unnamed_18
Caption: Supplementary Data 2List of potential fusion genes in 6 index SS genomes The subset of structural alterations listed in Supplementary Data 1 for which a viable fusion-gene might result based on alteration strandedness and gene strandedness are detailed

Genes (39): ADCY9, ARHGAP18, ARHGAP32, ATAD1, BACH2, COL17A1, CYB5D2, CYP3A43, DHRS7B, DNAJC15, EHBP1, EXOC6B, EZH2, G3BP1, GBP4, GPATCH8, IKZF2, INPP4B, KLF12, LMTK1, LRIT3, LTA4H, MDH1, MEIS1, MET, MTAP, MYBL1, OR56A1, PHF20, POTEA, RASGRF2, RDX, SEC31A, SPAG1, TECTA, TFG, TGFBR1, UQCC4, ZEB1
Column: ncomms9470-s3.xlsx-Supplementary_Data_2-Unnamed_19

Genes (270): ABCG1, ADGRG7, AGAP2, AGBL1, AGBL4, AGFG2, AIRIM, AK5, ALCAM, ALLC, ANK2, ANKS1B, ARFGEF1, ARFIP1, ARHGAP28, ARHGEF10, ARHGEF37, ARID2, ASXL2, ATAD1, ATP9B, ATXN1, ATXN3, B3GAT1, BACH2, BMP2K, BORCS5, BRPF1, CALN1, CAP2, CARD11, CASR, CBFA2T2, CBLB, CCDC92, CCNY, CCSER2, CD163L1, CD44, CD6, CDH2, CDYL, CENPE, CEP192, CNOT4, CNTNAP2, COL15A1, COP1, CPN2, CREM, CRLF2, CSMD3, CTBP2, CTPS2, CUL2, CUX1, CXCL13, CYTH4, DCC, DCUN1D4, DENND2C, DEPTOR, DHFR, DMD, DPP10, DPP6, EFHB, EIF4E3, ELMO1, ELP4, ENTREP2, EPHA4, EYA3, EYS, F13A1, FAM117A, FAM3A, FARS2, FBLN5, FBXL7, FBXO10, FBXW7, FGD4, FMN2, FOXP1, FRAS1, FSHR, GABRB1, GBP7, GKAP1, GMDS, GMEB2, GP6, GPC5, GPR158, GRAMD4, GRB2, GTPBP4, HAL, HECTD4, HIP1, HOOK3, IFI16, IFT172, IHO1, IKZF2, INPP4B, INSR, IRAK2, ITGA5, ITGB7, ITSN2, IWS1, JMJD1C, KCND3, KCNIP2, KIAA1671, KLF12, KLHL18, KLHL29, KMO, KPNA6, L2HGDH, L3MBTL4, LDAH, LHPP, LIN54, LRFN5, LRP1B, LRRC31, LRRTM4, MACROD2, MAP3K15, MAP4, MCU, MDGA2, MDH1, ME1, MED13L, MEIS1, METTL21A, MMP27, MOB2, MPP7, MTAP, MTMR12, MTRF1, MYO7A, MYOM2, MYT1L, NAA16, NBAS, NCALD, NCAM2, NCOA7, NDFIP1, NDUFAF2, NOM1, NRXN3, NTF3, NUCB2, NXPH1, OGG1, OLFM3, OR56A4, OSBPL3, OXNAD1, P4HA1, PACSIN1, PAMR1, PAQR5, PARD3, PBLD, PDE2A, PDE4DIP, PDSS2, PIWIL2, PKHD1, PKN1, PKN2, PLPP3, POLE2, PPP2R5E, PRDM7, PRKAR1B, PRKN, PRPF6, PRRG4, PSME3IP1, PTPRD, PUS1, PYY, QRICH2, QRSL1, RALGDS, RALYL, RAP1B, RBFOX3, RBMS3, RCOR1, REPS2, RGS3, RIMS2, RMDN2, RNF17, RNF170, RNF216, RNF220, RPS6KA5, RSPH3, RTKN2, RYR1, SAV1, SDK1, SEC31A, SH2D1B, SHBG, SKAP1, SLC1A2, SLC25A35, SLC43A2, SLC6A15, SLCO3A1, SLIT1, SMARCA2, SMARCB1, SNTG1, SNX29, SPAG16, SPTBN1, ST7, STIMATE, STK32B, SUCO, SUGCT, SYNRG, TFRC, TGFBR3, TKT, TMEM132D, TMEM272, TMEM53, TNRC6B, TOX, TPO, TPR, TRIM6, TRPM1, TTI1, UBE2O, UCHL3, UGGT2, UNC5D, UPF2, UTS2, VIPR2, VPS13B, VRK2, VTI1B, WAC, WASF2, WNT3, ZAN, ZBTB46, ZMYM1, ZMYM2, ZNF385D, ZNF41, ZNF521, ZSCAN21
Column: ncomms9470-s2.xlsx-Supplementary_Data_1-Unnamed_13
Caption: Supplementary Data 1Comprehensive list of structural alterations in 6 index SS cases. Listed are the structural alterations for each of 6 index Sezary Syndrome genomes with the partner genomic regions identified by chromosome, position and strandedness. Left partner is arbitrarily-defined as the first of the two junctional positions within the genome. The distance, strand consistency and whether the alteration is strand consistent are listed as are the number of discordant reads supporting each alteration. If alteration affects one or more genes, the gene symbols and transcripts are listed as is the final assembled junctional sequence

Genes (284): ABCB1, ABCC12, ABCD3, ABCG1, ACAA2, ACOT12, ADCY9, AGAP2, AGBL1, AGBL4, AGFG2, ALLC, ANK2, ANKS1B, ARFGEF1, ARFIP1, ARHGAP18, ARHGAP32, ARHGEF10, ARHGEF33, ARHGEF37, ASIC2, ASXL2, ATAD1, ATP9B, ATXN1, ATXN3, B3GAT1, BACH2, BBS2, BCAT1, BIN2, BIRC6, BORCS5, C8orf76, CALN1, CAP2, CARD11, CASR, CBLB, CCDC92, CCNT1, CCSER2, CD163L1, CD6, CDC27, CDH2, CDYL, CFTR, CLIC6, CNOT4, CNTNAP2, COL11A2, COL14A1, COL17A1, CPN2, CRLF2, CSMD3, CSNK1D, CTBP2, CTPS2, CUL2, CUX1, CWF19L2, CYB5D2, CYP3A43, CYTH3, DCC, DEPTOR, DHRS7B, DISC1, DMD, DNAJC15, DPP10, DPP6, DSC1, DYNC1I1, DYNC2H1, E2F1, EHBP1, ELMO1, ELOA, ELP4, ENDOV, ENOX1, ENTREP2, EPHA4, EXD1, EXOC6B, EYA3, EYS, EZH2, F8, FAM117A, FAM3A, FARS2, FBXO10, FBXW7, FGD4, FMN2, FSHR, G3BP1, GABRB1, GBP4, GKAP1, GMDS, GMEB2, GP6, GPATCH8, GPC5, GRAMD1B, GRAMD4, GRIK1, GTPBP4, HECTD4, HMGA2, HOOK3, HUNK, IFI16, IGSF11, IHO1, IKZF2, INPP4B, INSR, IRAK2, ITCH, ITGA5, ITGB7, ITSN2, KIAA1671, KLF12, KLHL18, KLHL29, KMT2C, KPNA6, L3MBTL4, LDAH, LGALS2, LHPP, LINGO2, LIPC, LMTK1, LRFN5, LRIT3, LRP1B, LRRTM4, LTA4H, MACROD2, MAP3K15, MAP4, MCU, MDGA2, MDH1, ME1, MED13L, MEIS1, MET, METTL21A, MTAP, MTMR12, MTRF1, MYBL1, MYO7A, MYOM2, MYPN, MYT1L, NCALD, NCAM2, NDUFAF2, NLGN1, NOM1, NRXN3, NSMCE2, NTF3, NUCB2, OGG1, OLFM3, OR56A1, OSBPL3, PACSIN1, PAQR5, PDE2A, PDE4DIP, PHF2, PHF20, PIWIL2, PKHD1, PKN1, PKN2, PLEK2, POLE2, POTEA, PPP1R36, PPP2R5E, PRDM7, PRKAR1B, PRKN, PRPF6, PRTFDC1, PSME3IP1, PTPRD, PYY, QRICH2, QRSL1, RAP1B, RASGRF2, RBFOX3, RBMS3, RCOR1, RDX, REPS2, RGS3, RIMS2, RMDN2, RNF17, RNF170, RNF213, RNF216, RSPH3, RUNX1, RYR1, SCUBE1, SDK1, SEC31A, SH2D1B, SHBG, SHOC2, SKA2, SKAP1, SLC25A35, SLC2A11, SLC35F2, SLC43A2, SLC6A15, SLCO3A1, SLIT1, SMARCA2, SNTG1, SNX29, SPAG1, SPAG16, ST7, SUGCT, TECTA, TENM2, TFG, TFRC, TGFBR1, TGFBR3, TIAM1, TKT, TMEM132D, TMEM272, TNRC6B, TPH1, TRIM6, TRPM1, TTC7B, TTI1, UBE2O, UCHL3, UGT1A10, UGT2B10, UNC5D, UQCC4, UTS2, VIPR2, VPS41, VPS54, VTI1B, VWA8, WAC, WNT3, ZAN, ZBTB46, ZEB1, ZMYM1, ZMYM2, ZNF317, ZNF385D, ZNF41, ZNF484, ZNF521, ZSCAN21
Column: ncomms9470-s2.xlsx-Supplementary_Data_1-Unnamed_14

Genes (439): A1BG, ABCA1, ABCG5, ABCG8, ADAM18, ADAM28, ADAM8, ADGRE1, ADGRE2, ADGRF3, AGAP6, AGXT, AIFM3, ALLC, ALOXE3, ANGPTL8, ANKMY1, ANKRD20A1, ANKRD26, ANKRD30A, ANKRD52, AOPEP, APOA1, AQP7, ARHGAP27, ARHGEF10, ARID1A, ARID5B, ASB6, ASPSCR1, ATP13A2, ATP6AP1, ATP8A2, AUNIP, B3GNT3, BATF2, BNIPL, BTBD16, C10orf53, C15orf62, C16orf54, C22orf39, C3orf62, C8orf48, C9orf57, CABIN1, CACNG2, CALHM2, CAMK1D, CAPN12, CAPN14, CARD10, CAVIN4, CCDC107, CCDC144A, CCDC7, CCL26, CCNQ, CD24, CD7, CDC45, CDH23, CDHR5, CDK20, CDK7, CDKN1B, CDKN2A, CEACAM16, CEL, CELSR2, CGAS, CGB2, CHRM4, CHRNB1, CIMIP2A, CIMIP2B, CKAP2, CLDN25, CNBD2, CNOT1, COL6A3, COX6B2, CREBBP, CRYL1, CTSW, CYP1A1, CYP2D6, CYP3A43, DENND10, DENND1C, DENND2A, DENND4C, DGCR2, DHTKD1, DHX58, DIAPH3, DIP2B, DMKN, DNAAF8, DNAAF9, DNAH9, DNAJB7, DNASE1L2, DNMT3A, DNMT3B, DOLK, DPEP2, DPEP3, DPF2, DPP7, EBP, EEF2, EGFL7, EHBP1L1, EHD3, ELFN1, ELOB, EME2, ENDOG, ENKD1, EP400, EPPK1, ERCC6, ERVV-1, ESPL1, EVPLL, EXTL1, FAM170B, FAM86B1, FAM86B2, FANK1, FAS, FBN3, FBXL13, FBXW10, FBXW10B, FCER2, FCN2, FCN3, FCSK, FOXB2, FOXD4, FOXD4L3, FRMPD2, FUT6, FUT7, GALE, GALR2, GATD1, GIGYF2, GNLY, GOLGA6D, GPHA2, GPR162, GPRC5A, GPRC5D, GRSF1, GTF2F1, HCFC1, HKDC1, HMX3, HRCT1, HTR1D, HTRA2, IFI35, IFNA17, IFNA21, IFNB1, IFNK, IFNL2, IGFBPL1, IL27RA, IL32, IL3RA, INCA1, INHBE, INS-IGF2, INTS10, ITGAD, ITSN2, JUNB, KCNJ12, KDM6B, KHSRP, KIR2DL1, KIR3DL1, KLK10, KLK2, KMT2A, KRTAP5-4, LAMC3, LCNL1, LDB3, LIG1, LILRA3, LILRB4, LIPM, LPAR2, LRMDA, LRRC19, LRRC8A, LTK, MAMDC4, MAN2A2, MAP2K3, MAP3K14, MAPK15, MAPK8IP3, MC1R, MED16, MEFV, MEIOB, MESP1, MIB2, MICALL1, MICU2, MIS12, MMD2, MOGS, MON1A, MPZL3, MST1, MST1R, MTUS1, MUC12, MUC17, MUC2, MUC20, MUC5B, MUC6, MYL6, MYO3A, MYOM3, MYPN, MYT1, MZB1, NAA38, NAALADL1, NAIP, NATD1, NBEA, NBPF1, NCAM1, NCAN, NCAPD2, NCOR1, NEBL, NEFL, NEIL1, NEIL2, NFE2L3, NIBAN2, NLGN4Y, NLRP13, NLRP9, NMNAT1, NOD2, NOXO1, NQO1, NUDT19, NUP214, NUSAP1, NUTM2G, NXPE3, OR11H2, OR14I1, OR1D5, OR2C1, OR2T27, OR2T35, OR7A10, OR7G1, OXA1L, P2RX2, PABPC3, PADI2, PCDH15, PCM1, PCYT2, PDIA2, PEBP4, PEX11G, PGS1, PHETA2, PIDD1, PINX1, PIP5K1A, PKD1L3, PLB1, PLCE1, PLEKHN1, PLIN4, PLPPR3, PLXNB1, PNLIPRP1, PNPLA7, POMC, POR, POTEA, PPP1R16A, PRAG1, PRDM7, PRR22, PRSS1, PTCH1, PTCHD3, PTEN, PTGER1, PTPRH, PTPRJ, PXMP2, RAB3D, RDH13, RELB, RFXANK, RHD, RIGI, RNF213, RNF224, RP1L1, RYR1, SAMHD1, SEC14L5, SELENON, SETD1A, SETD1B, SETD6, SETDB2, SF3A2, SFXN3, SH3BP1, SHPK, SIGLEC6, SLC16A8, SLC25A41, SLC2A4RG, SLC35E2B, SLC39A5, SLC43A3, SLC4A11, SLC52A2, SLC60A2, SLC6A13, SNAPC2, SPATA31A6, SPATA31C1, SPECC1, SPEG, SPEN, SPZ1, SSH3, SSX1, STARD13, SUMF2, SV2B, SYNE4, SYT15, TACC2, TAF5, TBC1D2, TEDC2, TEKT3, TEKTIP1, TERF2IP, THAP11, TIGD7, TJP2, TMCO4, TMEM134, TMEM161A, TMEM191B, TMEM231, TMEM82, TNFRSF10C, TNFRSF18, TNRC6B, TP53, TP53AIP1, TPTE2, TRIOBP, TRMT61B, TRPM4, TRUB1, TRUB2, TSLIG3C, TULP3, TYW1B, UBXN11, UBXN8, UNC13B, UNKL, UPF3A, UTP14C, VN1R4, VPS33B, VWA5B1, VWA8, WAC, WASHC1, WASHC2A, WDR6, WDR81, WDR87, WDR90, XAF1, ZAN, ZBTB16, ZC3H4, ZDHHC19, ZEB1, ZFP90, ZNF132, ZNF175, ZNF211, ZNF248, ZNF266, ZNF268, ZNF28, ZNF33B, ZNF347, ZNF415, ZNF446, ZNF534, ZNF543, ZNF544, ZNF546, ZNF554, ZNF555, ZNF589, ZNF606, ZNF655, ZNF677, ZNF747, ZNF763, ZNF844, ZNF865, ZNF875, ZNF880, ZZEF1
Column: ncomms9470-s6.xlsx-Supplementary_Data_5-Unnamed_1
Caption: Supplementary Data 5Truncated list of genes showing more than 10% of SS genomes with deletions and at least one deletorious mutation. This table combines the data contained within Supplementary Data 3 and 4 for those genes with at least 10% of Sezary Syndrome genomes showing deletions by aCGH and at least one deleterious mutation (defined as frameshift or nonsense mutations)

Paper: PMC4598843
